Source: Rummagene, which extracts columns of genes from supplementary tables. Genes are given as human symbols even where the study used another organism, and not in the table's order.

Genes (15): CCK, CXCR4, FGF10, GAPDH, HAND1, HCN4, ISL1, MYL2, NKX2-5, NPPA, NR2F2, SCN5A, TBX1, TBX5, TNNT2
Column: 13287_2025_Article_4656.nxml-Table_1-Gene_Symbol

Paper: PMC12465181
